Paper: PMC5684139 (part 2 of 6)
Source: Rummagene, which extracts columns of genes from supplementary tables. Genes are given as human symbols even where the study used another organism, and not in the table's order.

Column: 41467_2017_1747_MOESM11_ESM.xlsx-AFib_volcanoplot_DOWN-Unnamed_6
Caption: the AFib group, with excellent average Pearson correlations for technical and “biological replicates” of 0.**9**  Supplementary Data 9
Genes (95): ACOX3, ADPRS, APOOL, ARAF, ATP5IF1, BASP1, BCAM, CCDC43, CCNY, CHDH, CKM, CLGN, COL1A2, COL3A1, COQ9, COX6B1, COX7B, CRADD, CYP1A1, DGLUCY, DR1, DTD1, DYNLT3, F2, FABP1, FKBP4, GALT, GAPDH, GCA, GTPBP3, HABP2, HDDC2, HEATR3, HECTD4, HRC, HSPA9, HSPD1, IFIT3, IFITM3, IMMT, ITGB1, LGALS1, LRRC17, MELTF, MICU1, MPRIP, MRPL28, MRPS15, MT-ATP8, MT-ND5, MYH6, MYL4, MYOT, NDUFA8, NDUFAB1, NDUFV3, NFU1, NHERF2, PACS2, PAF1, PAPLN, PDE4DIP, PDGFRB, PHF5A, PICK1, PLXNA4, PLXND1, POFUT1, PPBP, PRPF6, PRXL2B, PSMD7, PTAR1, PTGDS, RAB24, RANGAP1, RB1CC1, SLC12A4, SLC27A6, SOD2, SPCS2, SRL, SUCLG1, SYT1, TAPBP, TIMM8A, TMEM256, TMOD1, TPM1, TPM2, TUFM, TXN2, UAP1, VMP1, VPS37A

Column: 41467_2017_1747_MOESM11_ESM.xlsx-AFib_volcanoplot_UP-Gene_names
Caption: the AFib group, with excellent average Pearson correlations for technical and “biological replicates” of 0.**9**  Supplementary Data 9
Genes (293): ABAT, ABCD1, ABRAXAS2, ABTB2, ACADL, ACSS2, ADCK5, AGPAT3, AKTIP, ALDH3A2, ALS2, ANTXR2, ANXA4, AP2A1, AP2B1, AP4E1, APLP2, ARHGAP1, ARHGDIB, ARL2, ARPC2, ARRB1, ASCC2, ASCC3, ASH2L, ASL, ATE1, ATG16L1, ATP2C1, ATP6V1A, ATP6V1D, BAX, BCAR1, BCLAF1, BDH2, BRIX1, C1QC, C1orf198, C2, CASP1, CBR3, CCDC22, CCDC50, CD151, CD47, CD63, CDC23, CEP170, CFAP20, CFL2, CHUK, CKAP5, CLTB, CLTC, CNDP2, COG6, COG7, COMMD2, COMMD9, COMT, COPA, COPB1, COPS7B, CORO1A, CPSF2, CPVL, CSPG4, CTNNA1, CTSA, CTSH, DAB2, DBI, DCUN1D1, DNAJB4, DOCK1, DOCK6, DSTN, DYNC1H1, DYNC1LI2, EDC4, EEF1G, EGFR, EIF2B3, EIF4G1, ELMO2, EMC2, EPS15L1, ESYT1, EZR, FABP3, FAF1, FAM120C, FAM185A, FERMT3, FLNB, FMNL3, FNBP1, FUCA1, GABARAPL2, GALE, GANAB, GLOD4, GOSR2, GRK5, GSTM3, GUK1, H4C1, HDLBP, HIP1, HNMT, HNRNPC, HOMER1, HSPA4, HSPB3, HSPBP1, HSPH1, HYOU1, IMPDH2, IPO7, IPO8, IQGAP2, ITGAM, ITGB2, JAK1, LARP7, LCP1, LETMD1, LPIN1, LRRC59, LRRFIP2, MAN1A1, MAP4K4, MAPK14, ME1, MFGE8, MICAL1, MIGA2, MOCS2, MON2, MPC2, MPP1, MRPL21, MRPL41, MSN, MTA1, MTFMT, MUL1, MYH1, MYH13, MYH7B, NAA10, NAA50, NDUFB1, NDUFB2, NEDD4, NES, NGRN, NISCH, NIT2, NMD3, NOC3L, NR3C1, NRBP1, NXN, OAT, P3H1, P4HA1, PABPC4, PAXX, PFKP, PHKG2, PI4K2A, PIGT, PIK3CA, PLS3, POSTN, PPME1, PPP1R7, PPP2R5A, PRDX4, PREP, PRKAG2, PRKAR2B, PRKG2, PRMT1, PRPSAP1, PSMA3, PSMA4, PSMA7, PSMB3, PSMB4, PSMD13, PTX3, PXN, RAB11B, RAB18, RAB2A, RAB5C, RABL3, RACK1, RAF1, RALY, RARRES2, RDX, RHEB, RHOT2, RIGI, RNF114, RPL10, RPL22, RPL3, RPL34, RPL38, RPL6, RPL9, RPS2, RPS20, RPS24, RPS25, RPS4X, RPS6, RPS8, RPS9, RRBP1, RTRAF, RUSF1, SAR1A, SCAF11, SDF2L1, SEC23IP, SELENOP, SERPINA7, SERPINB1, SERPINB9, SERPINH1, SETD3, SF3B1, SKIC8, SLC25A19, SLC33A1, SMARCA5, SND1, SNW1, SORBS2, SPARC, SPART, SPCS3, SPTAN1, SRM, SRP9, SSH3, STAMBP, STEAP2, STING1, STX18, SURF1, SYNE2, SYNE3, TANC1, TBC1D23, TBCA, TFRC, TMEM160, TMSB4X, TNC, TNPO1, TPBG, TPM4, TRAPPC11, TRNT1, TRRAP, TUBA1A, TUBA4A, TXNDC5, UAP1L1, UBE2H, UBFD1, UBR4, UFL1, USP15, USP5, USP7, VPS18, VPS26A, VWF, WDR1, YAP1, YTHDF2, YTHDF3, YWHAH, YWHAQ, YY1, ZNF512

Column: 41467_2017_1747_MOESM11_ESM.xlsx-AFib_volcanoplot_UP-Unnamed_9
Caption: the AFib group, with excellent average Pearson correlations for technical and “biological replicates” of 0.**9**  Supplementary Data 9
Genes (296): ABAT, ABCD1, ABRAXAS2, ABTB2, ACADL, ACSS2, ADCK5, AGPAT3, AKTIP, ALDH3A2, ALS2, ANTXR2, ANXA4, AP2A1, AP2B1, AP4E1, APLP2, ARHGAP1, ARHGDIB, ARL2, ARPC2, ARPC4, ARRB1, ASCC2, ASCC3, ASH2L, ASL, ATE1, ATG16L1, ATP2C1, ATP6V1A, ATP6V1D, BAX, BCAR1, BCLAF1, BDH2, BRIX1, C1QC, C1orf198, C2, CASP1, CBR3, CCDC22, CCDC50, CD151, CD47, CD63, CDC23, CEP170, CFL2, CHUK, CKAP5, CLTB, CLTC, CNDP2, COG6, COG7, COMMD2, COMMD9, COMT, COPA, COPB1, COPS7B, CORO1A, CPSF2, CPVL, CSPG4, CTNNA1, CTSA, CTSH, DAB2, DBI, DCUN1D1, DNAJB4, DOCK1, DOCK6, DSTN, DYNC1H1, DYNC1LI2, EDC4, EEF1G, EFHD1, EGFR, EIF2B3, EIF4G1, ELMO2, EPS15L1, ESYT1, EZR, FABP3, FAF1, FAM120C, FAM185A, FERMT3, FLNB, FMNL3, FNBP1, FRMD8, FUCA1, GABARAPL2, GALE, GANAB, GLOD4, GOSR2, GRK5, GSTM3, GUK1, H4C1, HDLBP, HIP1, HNMT, HNRNPC, HNRNPUL2, HOMER1, HSPA4, HSPB3, HSPBP1, HSPH1, HYOU1, IMPDH2, IPO7, IPO8, IQGAP2, ITGAM, ITGB2, JAK1, LARP7, LCP1, LETMD1, LPIN1, LRRC59, LRRFIP2, MAN1A1, MAP4K4, MAPK14, ME1, MFGE8, MICAL1, MIGA2, MOCS2, MON2, MPDU1, MPP1, MRPL21, MRPL41, MSN, MTA1, MTFMT, MUL1, MYH1, MYH13, MYH7B, NAA10, NAA50, NDUFB1, NDUFB2, NEDD4, NES, NGRN, NISCH, NIT2, NMD3, NME2, NOC3L, NR3C1, NRBP1, NXN, OAT, P3H1, P4HA1, PABPC4, PAXX, PFKP, PHKG2, PI4K2A, PIGT, PIK3CA, PLS3, POSTN, PPME1, PPP1R7, PPP2R5A, PRDX4, PREP, PRKAG2, PRKAR2B, PRKG2, PRMT1, PRPSAP1, PSMA3, PSMA4, PSMA7, PSMB3, PSMB4, PSMD13, PTX3, PXN, RAB11B, RAB18, RAB2A, RAB5C, RABL3, RACK1, RAF1, RALY, RARRES2, RDX, RHEB, RHOT2, RIGI, RNF114, RPL10, RPL22, RPL3, RPL34, RPL38, RPL6, RPL9, RPS2, RPS20, RPS24, RPS25, RPS4X, RPS6, RPS8, RPS9, RPSA, RRBP1, RTRAF, RUSF1, SAR1A, SCAF11, SDF2L1, SEC23IP, SELENOP, SERPINA7, SERPINB1, SERPINB9, SERPINH1, SETD3, SF3B1, SKIC8, SLC25A19, SLC33A1, SMARCA5, SND1, SNW1, SORBS2, SPARC, SPART, SPCS3, SPTAN1, SRGAP2, SRM, SRP9, SSH3, STAMBP, STEAP2, STING1, STX18, SULT1A1, SURF1, SYNE2, TANC1, TBC1D23, TBCA, TFRC, TMEM160, TMSB4X, TNC, TNPO1, TPBG, TPM4, TRNT1, TRRAP, TUBA1A, TUBA4A, TXNDC5, UAP1L1, UBE2H, UBFD1, UBR4, USP15, USP5, USP7, VPS18, VPS26A, VWF, WDR1, YAP1, YTHDF2, YTHDF3, YWHAH, YWHAQ, YY1, ZNF512

Column: 41467_2017_1747_MOESM11_ESM.xlsx-AFib_heatmap_DOWN-Gene_names
Caption: the AFib group, with excellent average Pearson correlations for technical and “biological replicates” of 0.**9**  Supplementary Data 9
Genes (414): AAMDC, ABCA8, ABCB7, ABLIM3, ACAA2, ACAD9, ACADM, ACADS, ACADSB, ACADVL, ACAT1, ACO2, ACOX3, ACSF2, ACTA2, ACTBL2, ACTC1, ACTN2, ACTR1B, ADK, ADSS1, AEBP1, AGT, AHSG, AIFM1, AK1, AK2, ALCAM, ALDH2, ALDH4A1, ALDOA, ALDOB, ALDOC, ALKBH7, ALPK3, ANK3, ANP32A, AOC3, APOH, APOOL, AQP1, ARL6IP5, ARL8B, ASAH1, ATAD1, ATP1A1, ATP1A3, ATP1B1, ATP2A2, ATP5F1A, ATP5F1B, ATP5F1C, ATP5ME, ATP5PB, ATP5PF, ATP5PO, BASP1, BCAM, BGN, BST1, BTD, BTF3, C12orf57, C1QBP, CALCOCO1, CAPZA2, CCDC43, CCDC9B, CCNY, CD36, CD55, CDH13, CFD, CHCHD3, CHDH, CKB, CKM, CKMT2, CLGN, CLYBL, CNN1, COL1A1, COL1A2, COL28A1, COL3A1, COMMD10, COPS8, COQ3, COQ6, COQ7, COQ9, COX11, COX5B, COX6B1, COX6C, COX7A2L, COX7B, CPA3, CRADD, CRIP2, CROCC, CRYAB, CS, CSE1L, CSRP3, CTNND1, CTSC, CYC1, CYP1A1, DAG1, DAP3, DBN1, DBT, DCN, DDI2, DDX17, DECR1, DGLUCY, DHRS4, DKC1, DLAT, DLST, DNAJA1, DPP7, DPT, DR1, DYNLT3, ECI2, EEF1A2, EIF4H, EMILIN3, ENO1, ENO3, ENPP4, F12, F2, FABP1, FAM114A2, FAM162A, FBLN1, FBLN5, FH, FKBP3, FKBP4, FLNA, FXN, FYCO1, GAPDH, GCSH, GLIPR2, GM2A, GPHN, HABP2, HADH, HADHB, HBA1, HBB, HDDC2, HEATR3, HECTD4, HINT2, HMGN4, HMOX2, HNRNPA3, HNRNPAB, HNRNPU, HRC, HRG, HSD17B4, HSDL2, HSPA12B, HSPA5, HSPA9, HSPB6, HSPB7, HSPD1, IDH2, IDH3G, IGLL5, IMMT, INPP4B, ISLR, ITGA6, ITGA7, ITGB1, KANK3, KDSR, KGD4, KIF15, KPNA1, KPNA3, L2HGDH, LAMA2, LAMA5, LAMB1, LAMB2, LAMC1, LARP1, LGALS1, LGALS3BP, LMNB2, LMO7, LMOD1, LMOD2, LRRC17, LSM3, LUM, LZIC, MACROH2A2, MAOA, MB, MDH2, ME2, MECP2, MECR, MELTF, MFAP4, MPRIP, MRPL17, MRPL28, MRPS15, MRPS16, MRPS25, MRPS9, MSRB2, MT-CO2, MT-ND4, MT-ND5, MTIF3, MTUS2, MTX2, MYADM, MYBPC3, MYBPHL, MYEF2, MYH11, MYH14, MYH6, MYL2, MYL4, MYL7, MYL9, MYLK, MYOM2, MYOM3, MYOT, MYOZ2, MYZAP, NACA, NAPG, NAPRT, NASP, NAXD, NCAM1, NCEH1, NDRG2, NDUFA3, NDUFA5, NDUFA8, NDUFAB1, NDUFB10, NDUFB4, NDUFS1, NDUFS6, NDUFV1, NDUFV2, NDUFV3, NFIB, NFU1, NHERF2, NID1, NID2, NNT, OBSCN, OCIAD1, OGDH, OGN, OMD, OVCA2, PACS2, PAM, PARVB, PCCB, PCDH1, PCMT1, PCMTD1, PCYOX1L, PDE2A, PDGFRB, PDHA1, PDHB, PDHX, PDLIM5, PERM1, PEX5, PFDN5, PGAM2, PGM5, PGRMC2, PHB1, PHKB, PHPT1, PLCL1, PLEKHA5, PLXND1, POFUT1, PPBP, PPIC, PPP1R13L, PPP1R14A, PRDX1, PRDX3, PRDX5, PRELP, PRKAA2, PRKACB, PRKAR1A, PRKN, PRXL2A, PRXL2B, PSMD7, PSMD9, PTGDS, PYGM, RAB12, RAB24, RAB4A, RAB5B, RBPMS, RCC1, RGS6, RPLP2, S100A1, S100A4, SCAMP3, SCARB2, SCCPDH, SDF2, SDHA, SDHB, SERPINA1, SF3A1, SGCA, SGCD, SGCG, SH3BGRL, SH3BGRL3, SLC12A4, SLC25A11, SLC25A12, SLC25A24, SLC25A3, SLC25A4, SLC27A6, SLC2A4, SLC44A2, SLFN5, SMYD1, SNRPA, SOD2, SOD3, SPARCL1, SPCS2, SPEG, SPTB, SRL, SRSF11, STAT4, STK24, SUCLA2, SUCLG1, SUCLG2, SUN1, SYT1, TAGLN, TAPBP, TF, TFAM, THNSL1, TIMM44, TIMM8A, TMED5, TMOD1, TMOD2, TMX4, TNXB, TPM1, TPM2, TRAK1, TRAP1, TRIM21, TRIM55, TSTD1, TTN, TTR, TUBB2B, TUFM, TWF2, TXLNB, TXN2, TXNDC12, UAP1, UBE2D1, UPF2, UQCC1, UQCRB, UQCRC1, UQCRC2, UQCRQ, VAPB, VBP1, VMP1, VPS37A, WARS2

Column: 41467_2017_1747_MOESM11_ESM.xlsx-AFib_heatmap_DOWN-Unnamed_11
Caption: the AFib group, with excellent average Pearson correlations for technical and “biological replicates” of 0.**9**  Supplementary Data 9
Genes (411): ABCA8, ABCB7, ABLIM3, ACAA2, ACAD9, ACADM, ACADS, ACADSB, ACADVL, ACAT1, ACO2, ACOX3, ACSF2, ACTA2, ACTC1, ACTN2, ACTR1B, ADK, ADSS1, AEBP1, AGT, AHSG, AIFM1, AK1, AK2, ALCAM, ALDH2, ALDH4A1, ALDOA, ALDOB, ALDOC, ALKBH7, ALPK3, ANK3, ANP32A, AOC3, APOH, APOOL, AQP1, ARL6IP5, ARL8B, ASAH1, ATAD1, ATP1A1, ATP1A3, ATP1B1, ATP2A2, ATP5F1A, ATP5F1B, ATP5F1C, ATP5ME, ATP5PB, ATP5PF, ATP5PO, BASP1, BCAM, BGN, BST1, BTD, BTF3, C12orf57, C1QBP, CALCOCO1, CAPZA2, CCDC43, CCDC9B, CCNY, CD36, CD55, CDH13, CFD, CHCHD3, CHDH, CKB, CKM, CKMT2, CLGN, CLYBL, CNN1, COL1A1, COL1A2, COL28A1, COL3A1, COMMD10, COPS8, COQ3, COQ6, COQ7, COQ9, COX11, COX5B, COX6B1, COX6C, COX7A2L, COX7B, CPA3, CRADD, CRIP2, CROCC, CRYAB, CS, CSE1L, CSRP3, CTNND1, CTSC, CYC1, CYP1A1, DAG1, DAP3, DBN1, DBT, DCN, DDI2, DDX17, DECR1, DGLUCY, DHRS4, DKC1, DLAT, DLST, DNAJA1, DPP7, DPT, DR1, DYNLT3, ECI1, ECI2, EEF1A2, EIF4H, EIF5A, EMILIN3, ENO1, ENO3, ENPP4, F12, F2, FABP1, FAM114A2, FAM162A, FBLN1, FBLN5, FH, FKBP3, FKBP4, FLNA, FXN, FYCO1, GAPDH, GCSH, GLIPR2, GM2A, GPHN, H2AZ2, HABP2, HADH, HADHB, HBA1, HBB, HDDC2, HEATR3, HINT2, HMGN4, HMOX2, HNRNPA3, HNRNPAB, HNRNPU, HRC, HRG, HSD17B4, HSDL2, HSPA12B, HSPA1A, HSPA5, HSPA9, HSPB6, HSPB7, HSPD1, IDH2, IDH3G, IMMT, INPP4B, ISLR, ITGA6, ITGA7, ITGB1, KANK3, KDSR, KGD4, KIF15, KPNA1, KPNA3, L2HGDH, LAMA2, LAMA5, LAMB1, LAMB2, LAMC1, LARP1, LGALS1, LGALS3BP, LMNB2, LMO7, LMOD1, LMOD2, LRRC17, LSM3, LUM, LZIC, MACROH2A2, MAOA, MB, MDH2, ME2, MECP2, MECR, MELTF, MFAP4, MPRIP, MRPL17, MRPL28, MRPS15, MRPS16, MRPS25, MRPS9, MSRB2, MTIF3, MTUS2, MTX2, MYADM, MYBPC3, MYBPHL, MYEF2, MYH11, MYH14, MYH6, MYL2, MYL4, MYL7, MYL9, MYLK, MYOM2, MYOM3, MYOT, MYOZ2, NACA, NAPG, NASP, NAXD, NCAM1, NCEH1, NDRG2, NDUFA3, NDUFA5, NDUFA8, NDUFAB1, NDUFB10, NDUFB4, NDUFC2, NDUFS1, NDUFS6, NDUFV1, NDUFV2, NDUFV3, NFIB, NFU1, NHERF2, NID1, NID2, NNT, OBSCN, OCIAD1, OGDH, OGN, OMD, OVCA2, PACS2, PAM, PARVB, PCCB, PCDH1, PCMT1, PCMTD1, PCYOX1L, PDE2A, PDGFRB, PDHA1, PDHB, PDHX, PDLIM5, PEX5, PFDN5, PGAM2, PGM5, PGRMC2, PHB1, PHKB, PHPT1, PLCL1, PLEKHA5, PLXND1, POFUT1, PPBP, PPIC, PPP1R13L, PPP1R14A, PRDX1, PRDX3, PRDX5, PRELP, PRKAA2, PRKACB, PRKAR1A, PRKN, PSMD7, PSMD9, PTGDS, PYGM, RAB12, RAB24, RAB4A, RAB5B, RBM38, RBPMS, RCC1, RGS6, RPLP2, S100A1, S100A4, SCAMP3, SCARB2, SCCPDH, SDF2, SDHA, SDHB, SERPINA1, SF3A1, SGCA, SGCD, SGCG, SH3BGRL, SH3BGRL3, SLC12A4, SLC25A11, SLC25A12, SLC25A24, SLC25A3, SLC25A4, SLC27A6, SLC2A4, SLC44A2, SLFN5, SMYD1, SNRPA, SOD2, SOD3, SPARCL1, SPCS2, SPEG, SPTB, SRL, SRSF11, STAT4, STK24, SUCLA2, SUCLG1, SUCLG2, SUN1, SYT1, TAGLN, TAPBP, TBL1XR1, TF, TFAM, THNSL1, TIMM44, TIMM8A, TMED5, TMOD1, TMOD2, TMX4, TNNT2, TNXB, TPM1, TPM2, TRAK1, TRAP1, TRIM21, TRIM55, TSTD1, TTN, TTR, TUBB2B, TUFM, TWF2, TXLNB, TXN2, TXNDC12, UAP1, UBE2D1, UPF2, UQCRB, UQCRC1, UQCRC2, UQCRFS1, UQCRH, UQCRQ, VAPB, VBP1, VMP1, VPS37A, WARS2

Column: 41467_2017_1747_MOESM11_ESM.xlsx-AFib_heatmap_UP-Gene_names
Caption: the AFib group, with excellent average Pearson correlations for technical and “biological replicates” of 0.**9**  Supplementary Data 9
Genes (748): AAK1, ABAT, ABCB8, ABCD1, ABHD10, ABHD16A, ABI1, ABRAXAS2, ABTB2, ACACB, ACADL, ACO1, ACOT13, ACSS2, ACTN1, ACTN4, ACTR1A, ACTR3, ACYP2, AFDN, AGK, AGO1, AGRN, AHCY, AKAP12, AKAP13, AKR1C3, ALDH18A1, ALDH6A1, ALDH9A1, ALS2, AMPD2, ANK2, ANKRD1, ANXA4, ANXA6, AP1G1, AP2A1, AP2B1, AP3D1, APOB, APOD, APOO, APPL1, ARCN1, ARF4, ARHGAP1, ARHGAP17, ARHGAP31, ARHGDIA, ARHGDIB, ARHGEF12, ARHGEF6, ARL1, ARL2, ARMC1, ARMC10, ARMC6, ARMCX2, ARPC1A, ARPC2, ARRB1, ASCC3, ASH2L, ASMTL, ATL2, ATL3, ATP13A1, ATP6V1D, ATP6V1F, ATRX, ATXN2, BAG5, BAX, BCAP31, BCAR1, BLMH, BRIX1, BST2, C10orf71, C1QB, C1S, C6orf136, CACYBP, CALB2, CANX, CAP1, CARD19, CARM1, CASP1, CAVIN3, CBR3, CCDC22, CCDC50, CCDC69, CCT2, CCT3, CCT4, CCT5, CCT7, CD14, CD151, CD44, CD47, CD63, CD74, CD81, CD93, CDH2, CDS2, CFI, CFL2, CHID1, CHKB, CHMP4A, CHMP7, CHST14, CHUK, CKAP4, CKAP5, CLPTM1, CLPTM1L, CLTB, CLTC, CNDP2, CNN2, CNOT7, COG3, COG6, COG7, COL15A1, COL8A1, COMMD2, COMMD9, COMT, COPA, COPB1, COPB2, COPG1, COPS7B, COQ10B, CORO1A, CORO6, COX15, CPNE3, CPQ, CPSF2, CPT1A, CPVL, CRELD1, CRK, CRTAP, CRYM, CRYZ, CSPG4, CSTB, CTBP1, CTNNA1, CTNNA3, CTNNB1, CTSL, CUL4A, CUL4B, CUTA, CUX1, CXCL12, CYB5R1, DAB2, DARS1, DBI, DCTN3, DCUN1D1, DDAH1, DDOST, DDX39B, DDX42, DGAT1, DGKA, DHRS7B, DHRS7C, DHX15, DHX32, DNAJB4, DNAJC10, DNAJC3, DNAJC30, DOCK1, DPP3, DSG2, DSTN, DUSP23, DYNC1H1, DYNC1I2, DYNC1LI2, DYNLL2, EEF1G, EEF2, EGFR, EHD1, EHD3, EHD4, EHHADH, EIF2AK2, EIF2B3, EIF3A, EIF3B, EIF3D, EIF3H, EIF4G1, ELAVL1, ELP1, EMC1, EMC2, EML2, ENDOD1, ENG, EOGT, EPS15L1, ERLIN1, ERP44, ESD, ESYT2, ETF1, EXOC1, EXOC2, EXOC3, EXOC7, EZR, F13A1, FABP3, FAF1, FAHD1, FAM120A, FARSA, FARSB, FBLIM1, FBXO2, FDXR, FERMT2, FERMT3, FGB, FGG, FHIT, FKBP10, FLNB, FLOT1, FMNL3, FRY, FRYL, GADD45GIP1, GALE, GANAB, GART, GATM, GDI1, GET3, GFUS, GIT1, GLO1, GLOD4, GLYR1, GMPS, GNA11, GNAI3, GNAS, GNB1, GNG7, GNPDA1, GNPDA2, GOLIM4, GOPC, GORASP2, GPT, GPX1, GRK5, GSPT1, GSS, GSTM3, GSTO1, GYG1, GYS1, H1-5, H4C1, HACL2, HAGH, HAPLN1, HCCS, HDLBP, HEXB, HIBCH, HINT3, HIP1, HK1, HLA-C, HNMT, HNRNPC, HNRNPH1, HNRNPR, HOMER1, HSD17B12, HSPA2, HSPA4, HSPA4L, HSPB8, HSPH1, HTRA1, HYOU1, IAH1, IFI16, IFIT5, IGFBP2, IL17D, ILF3, ILK, IMPDH2, INSR, IPO5, IPO7, IPO8, IQGAP1, IQGAP2, ITGB2, ITIH3, IVD, KDM3B, KHDRBS3, KIF13B, KIF5B, KLC1, KLKB1, KTN1, LAP3, LARP4B, LARS1, LCP1, LDHD, LETMD1, LGALS3, LIMA1, LMAN1, LMAN2, LMF2, LMNB1, LPIN1, LRRC59, LRRFIP2, LTA4H, LTBP2, LUZP1, LYPLA1, LYPLA2, LYRM4, MACF1, MANF, MAOB, MAP1A, MAP1B, MAP4, MAP4K4, MAPRE1, MAPRE2, MBOAT7, MCEE, MCTS1, ME1, MFGE8, MICAL1, MLYCD, MNDA, MON2, MPC2, MRPL11, MRPL4, MRPL41, MRPL9, MRPS14, MRPS30, MRPS5, MSN, MSRB3, MT-CYB, MTAP, MTDH, MTFMT, MTHFD1, MTR, MVP, MXRA7, MYCBP2, MYH10, MYH13, MYH7B, MYO1B, MYO1E, MYO9B, MYOF, NAA10, NAGK, NAMPT, NAP1L1, NDUFA12, NDUFB1, NDUFC1, NDUFS3, NES, NEXN, NHLRC2, NIPSNAP3A, NISCH, NIT1, NIT2, NLN, NMD3, NOP56, NPC1, NPLOC4, NPM1, NPPB, NRAP, NRBP1, NSF, NUBP1, NUCLEOLIN, NUDT9, NXN, OAT, OBSL1, OGA, OMA1, OPA1, OS9, OXCT1, OXLD1, P4HB, PABPC4, PACSIN2, PAFAH1B1, PALM, PALM2AKAP2, PALMD, PARVA, PDCD6IP, PDK1, PDK2, PDLIM1, PDXDC1, PDXP, PEBP1, PECAM1, PFKP, PFN1, PGAM1, PGD, PGLS, PGM3, PHKG2, PI4K2A, PI4KA, PIGT, PIK3CA, PIP4K2A, PKP2, PKP4, PLCB1, PLCG2, PLD3, PLEKHA6, PLEKHA7, PLIN4, PLOD3, PLS3, PLVAP, PLXNA1, PML, PNPO, PNPT1, PODXL, POLG2, POLR2B, PON2, PPFIBP1, PPIA, PPIB, PPID, PPM1F, PPME1, PPP1R7, PPP2CA, PPP2R2A, PPP2R5A, PPP2R5E, PPP3CA, PPP5C, PRDX4, PREP, PRG4, PRKAA1, PRKAG2, PRKAR2A, PRKAR2B, PRKDC, PRKG1, PRMT1, PRPF4, PRRC1, PSMA1, PSMA3, PSMA4, PSMA6, PSMA7, PSMB3, PSMB4, PSMC2, PSMC3, PSMD12, PSMD13, PSMD14, PSME2, PSMF1, PTGES3, PTGIS, PTGR2, PTPMT1, PTPN11, PTPRA, PURA, PUS1, PXN, PYGB, PYGL, QPRT, QRSL1, RAB11B, RAB14, RAB18, RAB1A, RAB2A, RAB5C, RAB6A, RAB9B, RABEP2, RABGAP1, RALY, RAN, RANBP1, RANBP2, RAP2C, RARS1, RBM10, RBM12, RBPMS2, RCN1, RCN2, RDH13, RDX, RECQL, RELCH, RFTN1, RHEB, RHOT1, RHOT2, RIGI, RMDN1, RNF114, ROMO1, RPL10, RPL10A, RPL12, RPL13, RPL14, RPL15, RPL22, RPL26, RPL3, RPL30, RPL34, RPL4, RPL6, RPL9, RPN1, RPN2, RPS10-NUDT3, RPS15, RPS18, RPS19, RPS2, RPS20, RPS24, RPS3, RPS4X, RPS6, RPS9, RRBP1, RTN4, RTRAF, RUSF1, RWDD1, S100A11, SAMHD1, SAR1A, SBK3, SCFD1, SEC22B, SEC23IP, SEC31A, SELENOO, SELENOP, SERPINA3, SERPINB1, SERPINB6, SERPINB9, SERPINF2, SERPINH1, SET, SETD3, SF3B1, SFXN1, SHMT2, SKIC3, SKIC8, SKP1, SLC12A7, SLC16A7, SLC25A13, SLC27A3, SLC33A1, SLC8A1, SLC9A1, SLK, SMARCA5, SMPX, SND1, SNRPD3, SNX2, SNX4, SNX6, SNX9, SORBS2, SPARC, SPATS2L, SPCS3, SPR, SPTBN1, SRM, SRP9, SSB, SSBP1, SSH3, STAB1, STAMBP, STAT1, STAT2, STING1, STRN, STX4, SVIL, SYNE2, SYNE3, SYNPO, SYNPO2L, TAB1, TAGLN2, TANC1, TBC1D13, TBC1D4, TBCA, TBCE, TBL2, TCP1, TECRL, TFG, TFRC, TGFB1I1, TGM2, THUMPD1, THY1, TIMM50, TIMM9, TIMP3, TMEM109, TMEM245, TMEM43, TMLHE, TNC, TNPO1, TNS2, TOLLIP, TOMM22, TOR1A, TPD52L1, TPM4, TRAPPC11, TRIOBP, TRNT1, TSPO, TUBA1A, TUBA4A, TUBA8, TUBB4A, TUBB4B, TUBGCP3, TXNDC5, TXNRD2, UACA, UAP1L1, UBA1, UBA3, UBE2H, UBE4A, UBFD1, UBR4, UBXN4, UFL1, UGGT1, UPF1, UPRT, UROS, USP15, USP47, USP5, USP7, USP9X, UTRN, VAMP3, VARS1, VAT1L, VPS18, VPS26A, VPS33B, VPS35, VPS53, VWF, WASF2, WDR1, WDR37, WNT9B, XIRP1, XPNPEP1, XPO1, XPO5, XPO7, XRCC5, XRCC6, YARS1, YTHDF3, YWHAH, YWHAQ, ZC3HAV1

Column: 41467_2017_1747_MOESM11_ESM.xlsx-AFib_heatmap_UP-Gene_names_1
Caption: the AFib group, with excellent average Pearson correlations for technical and “biological replicates” of 0.**9**  Supplementary Data 9
Genes (783): AAK1, AARSD1, ABAT, ABCB8, ABCD1, ABHD10, ABHD16A, ABI1, ABRAXAS2, ABTB2, ACACB, ACADL, ACO1, ACOT13, ACSS2, ACTN1, ACTN4, ACTR1A, ACTR3, ACYP2, AFDN, AGK, AGO1, AGRN, AHCY, AKAP12, AKAP13, AKR1C3, ALDH18A1, ALDH6A1, ALDH9A1, ALS2, AMPD2, ANK2, ANKRD1, ANXA4, ANXA6, ANXA8L1, AP1G1, AP2A1, AP2B1, AP3D1, APOB, APOD, APOO, APPL1, ARCN1, ARF1, ARF4, ARHGAP1, ARHGAP17, ARHGAP31, ARHGDIA, ARHGDIB, ARHGEF12, ARHGEF6, ARL1, ARL2, ARMC1, ARMC10, ARMC6, ARMCX2, ARPC1A, ARPC2, ARPC4, ARRB1, ASCC3, ASH2L, ASMTL, ATL2, ATL3, ATP13A1, ATP6V1D, ATP6V1F, ATRX, ATXN2, BAG5, BAX, BCAP31, BCAR1, BLMH, BRIX1, BST2, C10orf71, C1QB, C1S, C6orf136, CACYBP, CALB2, CALM1, CANX, CAP1, CARD19, CARM1, CASP1, CAVIN3, CBR3, CCDC22, CCDC50, CCDC69, CCT2, CCT3, CCT4, CCT5, CCT7, CD14, CD151, CD44, CD47, CD63, CD74, CD81, CD93, CDH2, CDS2, CFI, CFL2, CHID1, CHKB, CHMP4A, CHMP7, CHST14, CHUK, CKAP4, CKAP5, CKMT1A, CLPTM1, CLPTM1L, CLTB, CLTC, CNDP2, CNN2, CNOT7, COG3, COG6, COG7, COL15A1, COL8A1, COMMD2, COMMD9, COMT, COPA, COPB1, COPB2, COPG1, COPS7B, COQ10B, CORO1A, CORO6, COX15, CPNE3, CPQ, CPSF2, CPT1A, CPVL, CRELD1, CRK, CRTAP, CRYM, CRYZ, CSNK2A1, CSPG4, CSTB, CTBP1, CTNNA1, CTNNA3, CTNNB1, CTSL, CUL4A, CUL4B, CUTA, CUX1, CXCL12, CYB5R1, DAB2, DARS1, DBI, DCTN3, DCUN1D1, DDAH1, DDOST, DDX39B, DDX42, DENND10, DGAT1, DGKA, DHRS7B, DHRS7C, DHX15, DHX32, DNAJB4, DNAJC10, DNAJC3, DNAJC30, DOCK1, DPP3, DSG2, DSTN, DUSP23, DYNC1H1, DYNC1I2, DYNC1LI2, DYNLL2, ECPAS, EEF1A1, EEF1G, EEF2, EFHD1, EGFR, EHD1, EHD3, EHD4, EHHADH, EIF2AK2, EIF2B3, EIF3A, EIF3B, EIF3C, EIF3D, EIF3H, EIF4G1, ELAVL1, ELP1, EMC1, EMC2, EML2, ENDOD1, ENG, EOGT, EPS15L1, ERLIN1, ERP44, ESD, ESYT2, ETF1, EXOC1, EXOC2, EXOC3, EXOC7, EZR, F13A1, FABP3, FAF1, FAHD1, FAM120A, FARSA, FARSB, FBLIM1, FBXO2, FDXR, FERMT2, FERMT3, FGB, FGG, FHIT, FKBP10, FLNB, FLOT1, FMNL3, FRMD8, FRY, FRYL, GADD45GIP1, GALE, GANAB, GART, GATM, GDI1, GET3, GFUS, GIT1, GLO1, GLOD4, GLYR1, GMPS, GNA11, GNAI3, GNAS, GNB1, GNG7, GNPDA1, GNPDA2, GOLIM4, GOPC, GORASP2, GPT, GPX1, GRK5, GSPT1, GSS, GSTM3, GSTO1, GYG1, GYS1, H1-5, H4C1, HACL2, HAGH, HAPLN1, HCCS, HDLBP, HEXB, HIBCH, HINT3, HIP1, HK1, HLA-C, HNMT, HNRNPC, HNRNPH1, HNRNPR, HNRNPUL2, HOMER1, HSD17B12, HSPA2, HSPA4, HSPA4L, HSPB8, HSPH1, HTRA1, HYOU1, IAH1, IFI16, IFIT5, IGFBP2, IL17D, ILF3, ILK, IMPDH2, INSR, IPO5, IPO7, IPO8, IQGAP1, IQGAP2, ITGB2, ITIH3, IVD, JCHAIN, KDM3B, KHDRBS3, KIF13B, KIF5B, KLC1, KLKB1, KTN1, LAP3, LARP4B, LARS1, LCP1, LDHD, LETMD1, LGALS3, LIMA1, LMAN1, LMAN2, LMF2, LMNB1, LOC102724197, LPIN1, LRRC59, LRRFIP2, LTA4H, LTBP2, LUZP1, LYPLA1, LYPLA2, LYRM4, MACF1, MANF, MAOB, MAP1A, MAP1B, MAP4, MAP4K4, MAPRE1, MAPRE2, MBOAT7, MCEE, MCTS1, ME1, MFGE8, MICAL1, MLYCD, MNDA, MOB1B, MON2, MPC2, MRPL11, MRPL4, MRPL41, MRPL9, MRPS14, MRPS30, MRPS5, MSN, MSRB3, MT-CYB, MTAP, MTDH, MTFMT, MTHFD1, MTR, MVP, MXRA7, MYCBP2, MYH10, MYH13, MYH7B, MYO1B, MYO1E, MYO9B, MYOF, NAA10, NAGK, NAMPT, NAP1L1, NDUFA12, NDUFB1, NDUFC1, NDUFS3, NES, NEXN, NHLRC2, NIPSNAP3A, NISCH, NIT1, NIT2, NLN, NMD3, NME2, NOMO2, NOP56, NPC1, NPLOC4, NPM1, NPPB, NRAP, NRBP1, NSF, NUBP1, NUCB2, NUCLEOLIN, NUDT9, NXN, OAT, OBSL1, OGA, OMA1, OPA1, OS9, OXCT1, OXLD1, P4HB, PABPC4, PACSIN2, PAFAH1B1, PALM, PALM2AKAP2, PALMD, PARVA, PDCD6IP, PDK1, PDK2, PDLIM1, PDXDC1, PDXP, PEBP1, PECAM1, PEDS1-UBE2V1, PFKP, PFN1, PGAM1, PGD, PGLS, PGM3, PHKG2, PI4K2A, PI4KA, PIGT, PIK3CA, PIP4K2A, PKP2, PKP4, PLCB1, PLCG2, PLD3, PLEKHA6, PLEKHA7, PLIN4, PLOD3, PLS3, PLVAP, PLXNA1, PML, PNPO, PNPT1, PODXL, POLG2, POLR2B, PON2, PPFIBP1, PPIA, PPIB, PPID, PPM1F, PPME1, PPP1R7, PPP2CA, PPP2R2A, PPP2R5A, PPP2R5E, PPP3CA, PPP5C, PRDX4, PREP, PRG4, PRKAA1, PRKAG2, PRKAR2A, PRKAR2B, PRKDC, PRKG1, PRMT1, PRPF4, PRRC1, PSMA1, PSMA3, PSMA4, PSMA6, PSMA7, PSMB3, PSMB4, PSMC2, PSMC3, PSMD12, PSMD13, PSMD14, PSME2, PSMF1, PTGES3, PTGIS, PTGR2, PTPMT1, PTPN11, PTPRA, PURA, PUS1, PXN, PYGB, PYGL, QPRT, QRSL1, RAB11B, RAB14, RAB18, RAB1A, RAB2A, RAB5C, RAB6A, RAB9B, RABEP2, RABGAP1, RALY, RAN, RANBP1, RANBP2, RAP2C, RARS1, RBM10, RBM12, RBPMS2, RCN1, RCN2, RDH13, RDX, RECQL, RELCH, RFTN1, RHEB, RHOT1, RHOT2, RIGI, RMDN1, RNF114, ROMO1, RPL10, RPL10A, RPL12, RPL13, RPL13A, RPL14, RPL15, RPL22, RPL26, RPL3, RPL30, RPL34, RPL4, RPL6, RPL9, RPLP0, RPN1, RPN2, RPS10-NUDT3, RPS15, RPS18, RPS19, RPS2, RPS20, RPS24, RPS26, RPS27A, RPS3, RPS4X, RPS6, RPS9, RPSA, RRBP1, RTN4, RTRAF, RUSF1, RWDD1, S100A11, SAMHD1, SAR1A, SAR1B, SBK3, SCFD1, SEC11C, SEC22B, SEC23IP, SEC31A, SELENOH, SELENOO, SELENOP, SERPINA3, SERPINB1, SERPINB6, SERPINB9, SERPINF2, SERPINH1, SET, SETD3, SF3B1, SFXN1, SHMT2, SKIC3, SKIC8, SKP1, SLC12A7, SLC16A7, SLC25A13, SLC27A3, SLC33A1, SLC8A1, SLC9A1, SLK, SMARCA5, SMPX, SND1, SNRPD3, SNX2, SNX4, SNX6, SNX9, SORBS2, SPARC, SPATS2L, SPCS3, SPR, SPTBN1, SRGAP2, SRM, SRP9, SSB, SSBP1, SSH3, STAB1, STAMBP, STAT1, STAT2, STING1, STRN, STX4, SULT1A1, SULT1A3, SVIL, SYNE2, SYNE3, SYNPO, SYNPO2L, TAB1, TAGLN2, TANC1, TBC1D13, TBC1D4, TBCA, TBCE, TBL2, TCP1, TECRL, TFG, TFRC, TGFB1I1, TGM2, THUMPD1, THY1, TIMM50, TIMM9, TIMP3, TMEM109, TMEM245, TMEM43, TMLHE, TNC, TNPO1, TNS2, TOLLIP, TOMM22, TOR1A, TPD52L1, TPM4, TRAPPC11, TRAPPC12, TRIOBP, TRNT1, TSNAX, TSPO, TUBA1A, TUBA4A, TUBA8, TUBB4A, TUBB4B, TUBGCP3, TXNDC5, TXNRD2, UACA, UAP1L1, UBA1, UBA3, UBE2H, UBE2N, UBE4A, UBFD1, UBR4, UBXN4, UFL1, UGGT1, UPF1, UPRT, UROS, USP15, USP47, USP5, USP7, USP9X, UTRN, VAMP3, VARS1, VAT1L, VPS18, VPS26A, VPS33B, VPS35, VPS53, VWF, WASF2, WDR1, WDR37, WNT9B, XIRP1, XPNPEP1, XPO1, XPO5, XPO7, XRCC5, XRCC6, YARS1, YTHDF3, YWHAH, YWHAQ, ZC3HAV1

Column: 41467_2017_1747_MOESM11_ESM.xlsx-AFib_heatmap_UP-Unnamed_12
Caption: the AFib group, with excellent average Pearson correlations for technical and “biological replicates” of 0.**9**  Supplementary Data 9
Genes (758): AAK1, AARSD1, ABAT, ABCB8, ABCD1, ABHD10, ABHD16A, ABI1, ABRAXAS2, ABTB2, ACACB, ACADL, ACO1, ACOT13, ACSS2, ACTN1, ACTN4, ACTR1A, ACTR3, ACYP2, AFDN, AGK, AGRN, AHCY, AKAP12, AKAP13, AKR1C3, ALDH18A1, ALDH6A1, ALDH9A1, ALS2, AMPD2, ANK2, ANKRD1, ANXA4, ANXA6, ANXA8L1, AP1G1, AP2A1, AP2B1, AP3D1, APOB, APOD, APOO, APPL1, ARCN1, ARF1, ARF4, ARHGAP1, ARHGAP17, ARHGAP31, ARHGDIA, ARHGDIB, ARHGEF12, ARHGEF6, ARL1, ARL2, ARMC1, ARMC10, ARMC6, ARMCX2, ARPC1A, ARPC2, ARPC4, ARRB1, ASCC3, ASH2L, ASMTL, ATL2, ATL3, ATP13A1, ATP6V1D, ATP6V1F, ATRX, ATXN2, BAG5, BAX, BCAP31, BCAR1, BLMH, BRIX1, BST2, C10orf71, C1QB, C1S, C6orf136, CACYBP, CALB2, CALM1, CANX, CAP1, CARD19, CARM1, CASP1, CAVIN3, CBR3, CCDC22, CCDC50, CCDC69, CCT2, CCT3, CCT4, CCT5, CCT7, CD14, CD151, CD44, CD47, CD63, CD74, CD81, CD93, CDH2, CDS2, CFI, CFL2, CHID1, CHKB, CHMP4A, CHMP7, CHST14, CHUK, CKAP4, CKAP5, CKMT1A, CLPTM1, CLPTM1L, CLTB, CLTC, CNDP2, CNN2, CNOT7, COG3, COG6, COG7, COL15A1, COL8A1, COMMD2, COMMD9, COMT, COPA, COPB1, COPB2, COPS7B, COQ10B, CORO1A, CORO6, COX15, CPNE3, CPSF2, CPT1A, CPVL, CRELD1, CRK, CRTAP, CRYM, CRYZ, CSNK2A1, CSPG4, CSTB, CTBP1, CTNNA1, CTNNA3, CTNNB1, CTSL, CUL4A, CUL4B, CUTA, CUX1, CXCL12, CYB5R1, DAB2, DARS1, DBI, DCTN3, DCUN1D1, DDAH1, DDOST, DDX39B, DDX42, DENND10, DGAT1, DGKA, DHRS7B, DHRS7C, DHX15, DHX32, DNAJB4, DNAJC10, DNAJC3, DNAJC30, DOCK1, DPP3, DSG2, DSTN, DUSP23, DYNC1H1, DYNC1I2, DYNC1LI2, DYNLL2, EEF1A1, EEF1G, EEF2, EFHD1, EGFR, EHD1, EHD3, EHD4, EHHADH, EIF2AK2, EIF2B3, EIF3A, EIF3B, EIF3C, EIF3D, EIF3H, EIF4G1, ELAVL1, ELP1, EML2, ENDOD1, ENG, EPS15L1, ERLIN1, ERP44, ESD, ESYT2, ETF1, EXOC1, EXOC2, EXOC3, EXOC7, EZR, F13A1, FABP3, FAF1, FAHD1, FAM120A, FARSA, FARSB, FBLIM1, FBXO2, FDXR, FERMT2, FERMT3, FGB, FGG, FHIT, FKBP10, FLNB, FLOT1, FMNL3, FRMD8, FRY, FRYL, GADD45GIP1, GALE, GANAB, GART, GATM, GDI1, GET3, GFUS, GIT1, GLO1, GLOD4, GLYR1, GMPS, GNA11, GNAI3, GNAS, GNB1, GNG7, GNPDA1, GNPDA2, GOLIM4, GOPC, GORASP2, GPT, GPX1, GRK5, GSPT1, GSS, GSTM3, GSTO1, GYG1, GYS1, H1-5, H4C1, HACL2, HAGH, HAPLN1, HCCS, HDLBP, HEXB, HIBCH, HINT3, HIP1, HK1, HLA-C, HNMT, HNRNPC, HNRNPH1, HNRNPR, HNRNPUL2, HOMER1, HSD17B12, HSPA2, HSPA4, HSPA4L, HSPB8, HSPH1, HTRA1, HYOU1, IAH1, IFI16, IFIT5, IGFBP2, IL17D, ILF3, ILK, IMPDH2, INSR, IPO5, IPO7, IPO8, IQGAP1, IQGAP2, ITGB2, ITIH3, IVD, JCHAIN, KDM3B, KHDRBS3, KIF13B, KIF5B, KLC1, KLKB1, KTN1, LAP3, LARP4B, LARS1, LCP1, LDHD, LETMD1, LGALS3, LIMA1, LMAN1, LMAN2, LMF2, LMNB1, LOC102724197, LPIN1, LRRC59, LRRFIP2, LTA4H, LTBP2, LUZP1, LYPLA1, LYPLA2, LYRM4, MACF1, MANF, MAOB, MAP1A, MAP1B, MAP4, MAP4K4, MAPRE1, MAPRE2, MBOAT7, MCEE, MCTS1, ME1, MFGE8, MICAL1, MLYCD, MNDA, MON2, MRPL11, MRPL4, MRPL41, MRPL9, MRPS14, MRPS30, MRPS5, MSN, MSRB3, MTAP, MTDH, MTFMT, MTHFD1, MTR, MVP, MXRA7, MYCBP2, MYH10, MYH13, MYH7B, MYO1B, MYO1E, MYO9B, MYOF, NAA10, NAGK, NAMPT, NAP1L1, NDUFA12, NDUFB1, NDUFC1, NDUFS3, NES, NEXN, NHLRC2, NIPSNAP3A, NISCH, NIT1, NIT2, NLN, NMD3, NME2, NOMO2, NOP56, NPC1, NPLOC4, NPM1, NPPB, NRAP, NRBP1, NSF, NUBP1, NUCLEOLIN, NUDT9, NXN, OAT, OBSL1, OGA, OMA1, OPA1, OS9, OXCT1, P4HB, PABPC4, PACSIN2, PAFAH1B1, PALM, PALM2AKAP2, PALMD, PARVA, PDCD6IP, PDK1, PDK2, PDLIM1, PDXDC1, PDXP, PEBP1, PECAM1, PFKP, PFN1, PGAM1, PGD, PGLS, PGM3, PHKG2, PI4K2A, PI4KA, PIGT, PIK3CA, PIP4K2A, PKP2, PKP4, PLCB1, PLCG2, PLD3, PLEKHA6, PLEKHA7, PLIN4, PLOD3, PLS3, PLVAP, PLXNA1, PML, PNPO, PNPT1, PODXL, POLG2, POLR2B, PON2, PPFIBP1, PPIA, PPIB, PPID, PPM1F, PPME1, PPP1R7, PPP2CA, PPP2R2A, PPP2R5A, PPP2R5E, PPP3CA, PPP5C, PRDX4, PREP, PRG4, PRKAA1, PRKAG2, PRKAR2A, PRKAR2B, PRKDC, PRKG1, PRMT1, PRPF4, PRRC1, PSMA1, PSMA3, PSMA4, PSMA6, PSMA7, PSMB3, PSMB4, PSMC2, PSMC3, PSMD12, PSMD13, PSMD14, PSME2, PSMF1, PTGES3, PTGIS, PTGR2, PTPMT1, PTPN11, PTPRA, PURA, PUS1, PXN, PYGB, PYGL, QPRT, QRSL1, RAB11B, RAB14, RAB18, RAB1A, RAB2A, RAB5C, RAB6A, RAB9B, RABEP2, RABGAP1, RALY, RAN, RANBP1, RANBP2, RAP2C, RARS1, RBM10, RBM12, RBPMS2, RCN1, RCN2, RDH13, RDX, RECQL, RELCH, RFTN1, RHEB, RHOT1, RHOT2, RIGI, RNF114, ROMO1, RPL10, RPL10A, RPL12, RPL13, RPL13A, RPL14, RPL15, RPL22, RPL26, RPL3, RPL30, RPL34, RPL4, RPL6, RPL9, RPLP0, RPN1, RPN2, RPS15, RPS18, RPS19, RPS2, RPS20, RPS24, RPS26, RPS27A, RPS3, RPS4X, RPS6, RPS9, RPSA, RRBP1, RTN4, RTRAF, RUSF1, RWDD1, S100A11, SAMHD1, SAR1A, SAR1B, SCFD1, SEC11C, SEC22B, SEC23IP, SEC31A, SELENOO, SELENOP, SERPINA3, SERPINB1, SERPINB6, SERPINB9, SERPINF2, SERPINH1, SET, SETD3, SF3B1, SFXN1, SHMT2, SKIC3, SKIC8, SKP1, SLC12A7, SLC16A7, SLC25A13, SLC27A3, SLC33A1, SLC8A1, SLC9A1, SLK, SMARCA5, SMPX, SND1, SNRPD3, SNX2, SNX4, SNX6, SNX9, SORBS2, SPARC, SPATS2L, SPCS3, SPR, SPTBN1, SRGAP2, SRM, SRP9, SSB, SSBP1, SSH3, STAB1, STAMBP, STAT1, STAT2, STING1, STRN, STX4, SULT1A1, SULT1A3, SVIL, SYNE2, SYNPO, SYNPO2L, TAB1, TAGLN2, TANC1, TBC1D13, TBC1D4, TBCA, TBCE, TBL2, TCP1, TECRL, TFG, TFRC, TGFB1I1, TGM2, THUMPD1, THY1, TIMM50, TIMM9, TIMP3, TMEM109, TMEM43, TMLHE, TNC, TNPO1, TOLLIP, TOMM22, TOR1A, TPD52L1, TPM4, TRIOBP, TRNT1, TSNAX, TSPO, TUBA1A, TUBA4A, TUBA8, TUBGCP3, TXNDC5, TXNRD2, UACA, UAP1L1, UBA1, UBA3, UBE2H, UBE2N, UBE4A, UBFD1, UBR4, UBXN4, UGGT1, UPF1, UPRT, UROS, USP15, USP47, USP5, USP7, USP9X, UTRN, VAMP3, VARS1, VAT1L, VPS18, VPS26A, VPS33B, VPS35, VPS53, VWF, WASF2, WDR1, WDR37, WNT9B, XIRP1, XPNPEP1, XPO1, XPO5, XPO7, XRCC5, XRCC6, YARS1, YTHDF3, YWHAH, YWHAQ, ZC3HAV1
